Paper: PMC4079718
Source: Rummagene, which extracts columns of genes from supplementary tables. Genes are given as human symbols even where the study used another organism, and not in the table's order.

Column: pone.0101586.pdf-1-Gene
Genes (15): KIF1B GRIN2A TCF19 HLA-C HLA-DQA1 HLA-DPA1 FDX1 UBE2L3 BACH2 C2 EFCAB11 HLA-DQB2 GLB1 STAT4 GRIK1
